Paper: PMC3129581
Gene lists read by software from the paper's tables and supplementary files (Rummagene). Names were converted to human gene symbols, whatever the organism studied; row order is not kept.

Column: 1476-511X-10-101-S5.XLS-Additional_File_5-Unnamed_1
Caption: done using the R programming language. All processed data are provided in Additional File **5**  Additional file 5Detailed summary of gene expression data for cross-species comparisons. More complete gene expression data summary statistics relevant to Figure 7 are provided  Click here for file
Genes (5): AGPS FAR1 FAR2 GNPAT PEX7
